Source: Rummagene, which extracts columns of genes from supplementary tables. Genes are given as human symbols even where the study used another organism, and not in the table's order.

Genes (6): C3, CPSF4, CST3, FGA, FGG, JUN
Column: fimmu-14-1236444.nxml--Primer_name
Caption: used as the internal control. The primer sequences for real-time PCR are listed in **Table 1**  Primer sequences for real-time PCR used in the studyFGGReverse PrimerFGAJUNCPSF4HIST1H2BH-1FC3CST3

Paper: PMC10570622
